Paper: PMC7451155
Gene lists read by software from the paper's tables and supplementary files (Rummagene). Names were converted to human gene symbols, whatever the organism studied; row order is not kept.

Column: v1.xml-Table_3-Heterogeneous
Genes (20): ARSL, CD151, ARHGAP31, DMXL1, CRELD2, SMIM20, SMIM21, BCAR3, TMEM248, CDK2AP1, ARHGEF7, CPD, CKMT2, AKR1D1, DLAT, IHO1, TEN1, NUTM1, LACC1, RBBP8NL

Column: v1.xml-Table_3-Unnamed_3
Genes (12): BHLHE41, CCDC172, CPAP, ARHGEF17, TMEM244, BCL9L, OGFOD3, ARHGDIG, BAALC, CD55, CDKL3, DNAH5

Column: v1.xml-Table_4-Heterogeneous
Genes (19): DLG1, CHEK2, ARHGAP36, ASAH1, ALPL, B9D2, CSTF2T, ATP13A3, CTNNAL1, B3GALT1, ASCC1, CPM, CCT7, CHAF1B, ARL6IP1, ARHGEF1, COLEC10, VSTM5, CBX1

Column: v1.xml-Table_4-Unnamed_3
Genes (16): ANKRD27, ACAA1, CD151, CYP4V2, CLDN22, DEFA5, CDCA7L, AK4, CBX3, ADAM11, ARHGEF2, CCDC50, CCDC15, TIGAR, CENPL, MGME1
